Paper: PMC6463679
Gene lists read by software from the paper's tables and supplementary files (Rummagene). Names were converted to human gene symbols, whatever the organism studied; row order is not kept.

Column: 12864_2019_5650_MOESM3_ESM.xlsx-5endDistChange001-Gene_Symbol
Caption: within core promoters, resulting in diverse distribution patterns of 5′ transcript ends in transcriptome [**3**]  Table S1. TCs with changed 5’ end distributions between translatome and transcriptome. “Chr” stands for “chromosome”. “TC start” and “TC end” gives the genomic range of TCs on the human genome. “Gene Symbol” shows the genes where TCs are located. “Source” shows where TCs come from. P-values are calculated with KS test and adjusted with BH method. Any two TCs in sequential rows from Translatome and transcriptome correspond to the same core promoter and thus have the same p-value. (XLSX 268 kb)
Genes (1732): NRSN2, PGAM1, CANX, ATP6V0C, NSMF, UTP11, USP14, RAD51C, MRPS22, TSC2, CRCP, PRDX3, RABL6, ARL8A, RETREG3, EIF3H, NDUFAF8, ATXN10, ZBTB39, EMC10, SINHCAF, MRPS26, GTF3C6, ZBTB33, MDH1, MAGEF1, PSMA4, RBM12B, TMEM242, RRP36, PDCL3, FAM204A, SHISA5, SCNM1, TERF1, MED4, SLC29A1, SIVA1, EGLN1, RAC3, UBL3, SNX2, SNF8, UBR4, ARRDC1, MRPL51, FBXW2, PSENEN, TRIM41, MRPL17, BAG6, APRT, TMEM165, ATP5MF, EMC3, UBE2J2, GLUL, VPS29, PPP1CA, PLS3, H2AC4, AP5M1, H3-3B, E2F7, CAPNS1, RPL6, TMEM120B, ZSWIM1, ATL2, KIF3B, TPM3, NFATC2IP, SSR2, CHMP2B, MBD6, CWC15, SGTA, CMAS, MDH2, ASF1B, CLN3, TTLL12, CMC1, LTV1, DUS1L, COQ8A, TRAPPC5, GPR137B, CD164, COX7A2, CNBP, RPUSD1, PCYT2, G2E3, UTP14A, CAMTA2, TOMM20, NPC2, ATP6V0B, LGR4, ZNF24, HNRNPK, SEC23A, HSP90AB1, EIF2S3, PLEKHB2, SLC25A19, PAIP2, ALG12, EIF2AK1, PAXBP1, RANBP1, ZNF598, ATP6V1G1, HSPA14, FXN, CCDC90B, HILPDA, TSLIG3B, PSMG2, PRPF40A, EEF1A2, TXNDC17, ZNF394, FUCA2, EIF5A, HSPA9, WDR18, TMED8, STOML2, TMEM214, RNASET2, MAPKAPK2, ZPR1, DNAAF5, SCAP, RHOA, BRAT1, CNOT9, POLR2L, RPP25L, SUPT5H, ANKLE2, RAB3D, MRPS15, RPAIN, UQCRC2, UBE2I, RPS25, HINFP, TOP3A, ATP5F1D, UQCC2, CEP68, RNF113A, EFHD2, LAPTM4B, IP6K2, GART, PPIF, BTF3, SLC25A44, CSNK1G2, ACTR2, CENPT, TASOR2, GLRX3, CDIPT, TCEAL8, LMBRD2, ID3, MECP2, PDCD5, PNPO, ECHS1, ACLY, UNC50, TUBB4B, VASP, DDX54, POLD1, EEF2, ENO1, TTC19, CLTA, OTUD3, SDF4, PRPS2, RTN4, LAMTOR4, PUF60, ARHGDIA, LMNB2, TRIR, SRP19, KLHL20, TSEN34, WDR43, STRAP, IPO11, VARS1, IER2, AASS, APLP2, MTRF1L, MRPL54, UBE4A, AK2, MRPL37, VCP, PPRC1, TRMT2B, CHURC1, ANKRD39, RPLP1, NGDN, ANKRD52, CCP110, UQCRQ, CD55, NUCLEOLIN, RPS16, NDUFA7, VDAC1, RNF128, MRPL42, USP48, IP6K1, DDRGK1, RPL17, DDA1, VMA21, DHX33, RRP1B, CA2, DRG1, MTX2, GNAI2, PNPLA3, E2F4, USP11, SPRYD7, RFT1, NDUFC1, HGSNAT, TMTC4, AHSA1, COX16, FN3KRP, SNCA, CDIP1, SF1, PDCD2, DHX34, GRPEL1, SLMAP, OGT, PILRB, TGFB1, TDG, LMBR1, EIF1, CYB5R3, PSMD12, MRPL3, LSS, TPST2, DHX30, MTX1, STX16, AAMP, ZNHIT6, PTDSS1, CHPT1, CHD1L, EEF1AKMT2, ANTXR1, MRPL15, SRSF7, PRMT6, IDH3A, RSL1D1, C1QBP, SLC11A2, API5, DAD1, EHD4, SCD, DCP2, EML4, SRP14, LRCH3, XRCC6, BMS1, DOLK, H2BC26, HIGD2A, HYOU1, RPP25, CSTB, ERP29, PUM1, NFAT5, PAIP2B, APMAP, HINT2, AGGF1, PSMC3, HEXB, STRN4, R3HDM4, CIAO2A, RBM39, TMEM115, RAB11A, ACTR1A, PYCR1, ABLIM1, LTAP1, DESI1, ADAR, TMEM164, CRKL, PPP6R2, PTEN, GPI, RMP64, NHP2, PPA1, ATP5MC2, HLA-B, USP54, PGK1, H3C1, RABAC1, POLE3, GBA1, YWHAZ, RAB13, PPM1F, FAU, RPN2, RUVBL2, ARL2, TNIP2, PTDSS2, LPGAT1, TRAK2, STT3B, TCTN1, MAPKAPK5, RPL23A, CDC42SE1, CSE1L, CS, TEX10, PTBP3, SLC15A4, PITX1, DUSP14, UBA3, ATP5F1A, SLC26A11, TMEM237, S1PR3, RPS23, FDFT1, KCNG1, SAFB, SNX12, MRPS33, SET, SRPK1, BAZ1A, EID1, IFT56, CALU, NR2F6, ALG5, CASP6, STT3A, H2AC16, CREB3L2, PSMB3, EMC4, MED30, SLC25A3, COPS7B, BCCIP, EDC4, TRIP6, MAF1, HSPA1B, TALDO1, CYB5A, MTCH1, CDC37, NDUFB9, NOCT, TM2D1, CDC34, MATK, ANP32A, TPT1, ATP6V0E1, PPCDC, YIPF4, WDR36, HSF1, JADE1, GRSF1, HINT1, PABPC1, PSMD14, FAM199X, TP53I11, FYRD1, H1-10, ANP32B, CTNNBL1, MARCKSL1, CAPN2, CTDSPL2, CDC42, SMG5, ADK, C8orf33, FAF1, TSPAN6, DNAJC11, HDDC2, KDELR1, DCAF12, PPP2R1A, PYCR3, PPA2, NUDT5, DYNC2I2, IPO5, TMEM101, UBE2D3, GIPC1, MAPKAP1, HNRNPR, ARL5B, HNRNPAB, ALDH1B1, PTTG1, DCAF8, WASL, TSR3, RING1, SYNJ2BP, STUB1, MDM2, GLCE, CDK2, SERINC5, BEX3, RABEPK, SDCBP, HIRA, PLXNB2, FAAP20, NDUFS5, CTNNA1, ERBB2, SMARCB1, SLC39A7, WDTC1, LDHB, SRRT, USP21, RAE1, SLC31A1, TBL2, ALKBH3, ZDHHC6, FARSA, EIF2S2, MAX, SIGMAR1, POP7, EIF3M, LAMB2, LYPLA2, NDUFB10, XPR1, CCNF, CBX3, PLK1, STAM, STARD3, SKP2, EPHX1, PER1, HCFC1, GANAB, MAD2L2, ELOVL6, SUMF2, GTF3C5, ZNF622, ZNF32, ELK1, UBL5, FADS1, C11orf24, C14orf119, RPL5, SIKE1, DDX1, DHTKD1, DPM2, RBM42, TFB2M, MYC, RAVER1, NAP1L1, SNAPIN, LIN7C, HS2ST1, CHMP4B, LUZP1, RPS3A, FIRRM, SF3B4, RUVBL1, SLC33A1, POLR2F, AKIRIN1, TIPRL, NDUFA1, TRAPPC14, SLC19A1, NELFA, SRSF1, IMP4, CASKIN2, PRNP, RRP7A, EGLN2, RPL30, GLYR1, MRPS7, BAX, MRPS30, PGAM5, MGAT2, PTTG1IP, GSTO1, RPP14, CIAO1, ITM2B, DDX23, MRI1, BICD2, CEP89, CNN3, DNAJC8, DYNLT1, NOP16, CCT2, MANBAL, GAPDH, CSNK2A1, ANXA5, MRPS18C, MRPL20, NOL7, RCHY1, CCDC107, COX6B1, GNG10, JMJD8, PRAME, SAR1A, NACC1, NDFIP1, SELENOT, ATG4C, RPS9, MAPK3, HSPA8, ZFTRAF1, RDH11, SARS2, TMEM230, ANGEL1, PYURF, PSMD1, POR, CCT4, NDUFS8, COX6A1, FKBP1A, EMC1, LZTR1, FAM89A, DIS3, TIMM22, NCLN, ELOVL5, FADD, MRGBP, GMPS, BANF1, UCP2, FLCN, SFT2D1, LDLRAP1, CYB5B, RPS10, BCAP31, ORMDL2, C16orf95, FTH1, CEP43, BCKDHA, SMARCD2, EDRF1, GPAA1, PSMA5, FAF2, NCSTN, PPP1R12A, ALDOA, SARNP, NT5C3B, SCP2, TBL3, NUP88, KIF5B, ENSA, PSMD6, RIOX2, G3BP1, RPS13, MAP2K1, RBM4, CHCHD3, PDZD8, KLHL21, UQCR11, MSN, RPS21, UBE3C, GNL3L, AGK, SRSF9, ECHDC1, UBA2, DSG2, BFAR, NDUFA10, RPL37A, UBC, ABHD18, RFC3, SSBP1, MFSD12, PDHA1, DHPS, NOM1, TIMM13, RNF187, ATP6V0A1, JAM3, PI4KA, SRRM1, SUCLA2, MEN1, CCT6A, ZNF444, XYLT2, APOO, PPP3CB, DHRS7B, PPP1R15B, EEF1E1, FUBP3, TCEA1, LRRC41, BPNT1, COX4I1, MON1B, PA2G4, PDCD10, ARF1, GATC, POLDIP2, ATXN7L3B, UNC13B, ARF3, RFX5, DCTPP1, DCAF10, TECR, LRRC8D, ADISSP, EIF3D, PAPOLA, CACYBP, POLRMT, CDC20, RER1, LAMA4, TDP2, MOCS2, NAP1L3, PLEKHB1, MPRIP, PCNA, STARD7, NEU1, ZDHHC3, ZNF865, SELENON, MTPN, CYCS, RARS1, DHRS7, ANAPC16, DPAGT1, TUBG1, SYNJ2, TSPAN13, LRP8, POGLUT3, ADRM1, OAF, ARPC5, HMGCS1, ENY2, H2BC13, UROS, TAOK2, MRPL9, PRMT5, TMEM205, SNRPD2, STIM1, CSNK1E, RPUSD3, TUBE1, APEH, JUN, UXT, EDF1, RNF149, NIPSNAP1, YARS1, RAP1A, FARSB, TPCN2, PCCB, ZNRD2, PTCD3, MFN2, NMD3, YIPF3, ZDHHC7, GALNT18, CDK5RAP1, DHCR24, NIP7, SCARB2, SF3A3, EIF3B, AP3S2, NOC2L, CALR, TCERG1, TAF12, UBAP2L, MAVS, SMARCE1, PDIA4, MAP1S, UBL4A, GSTM2, UPF1, GLE1, SRXN1, EXO1, ATP5F1E, MKS1, LIX1L, PANK1, MRPL19, RPL22L1, RAB5C, RHBDD3, GDI2, PSMD10, NDUFB8, EIF3A, HMGN2, MAEA, SDHB, TUBGCP2, NXN, FMC1-LUC7L2, UQCR10, DNASE1L1, MED24, ACP1, GRK6, NUDCD3, CYC1, CISD3, AIMP2, ALDH18A1, CHCHD10, NDUFV3, GORASP2, ZNF367, QPRT, MAPRE1, PSMD13, MYBBP1A, RNASEK, LRPPRC, PRMT2IP, CSNK1G3, FUCA1, CTDSP2, MBIP, FTL, HNRNPA0, NUDCD1, RAB5A, TP53BP1, CTDNEP1, AVL9, GAMT, EIF3K, NARS2, PIGW, DFFA, TRAFD1, PARP1, KLHL11, AQR, ANXA7, MRPS34, IDH2, SDHD, RYK, CLCN7, TUBB, BPGM, BAZ2A, SCOC, RNF31, ARLN, HNRNPUL1, TMEM259, TXNDC5, TRIM27, TMEM63B, COA5, GUK1, INO80E, ZNHIT2, UBE2D2, STIP1, CREBZF, RPS7, NSA2, SAP18, SRA1, CAPZA1, COMMD9, VDAC3, UNC45A, MAP2K2, CD81, PWP2, COCH, KLHDC3, NRAS, COPS8, DDX41, MICU1, H3C12, UQCC5, ABHD14B, SLC39A1, PEX13, PGM3, BBX, SBDS, DCTN5, NUTF2, H2AC15, CAPZA2, RAB9A, RPS14, AGFG2, H2BC21, VPS37B, PPID, MCM5, SLC25A5, DDX47, KLHL9, MRPS10, ARRB2, SF3B2, CALM3, EMD, NELFE, GMPPB, EIF3G, COMMD2, MGAT4B, RNF126, SRSF3, NDUFA2, GTPBP3, HSPB1, NAT14, MYADM, HEXIM1, RPP21, GGCT, POLR2D, RPS12, ALG3, HIRIP3, CDKN2A, NELFB, PDXDC1, RTL8A, ZBED4, USB1, XRCC3, WHAMM, COPA, PSMB5, NSMCE4A, PKM, RELCH, NME1-NME2, TSFM, PSMD8, DPH2, ZFR, NDUFAF3, GABARAPL2, MRPL39, SLC25A39, GNAS, SRSF5, RPL13A, GET4, COPS5, RNASEH2A, SNX4, RPUSD4, LAPTM4A, ORC5, GNAI3, TMPO, NDUFS7, SRM, HSP90B1, COX6C, ATP5F1C, HSPA5, DENR, WBP11, ACSS2, EXOSC6, RAB21, TERF2IP, UTP23, RBM25, EXOSC10, FAM32A, MRPL23, ICMT, MRPS24, H4C16, SIAH2, COMT, GMNN, C11orf58, UHMK1, CDT1, TFAM, PCIF1, TFG, TSLIG3A, RHNO1, U2AF2, EBPL, SEPHS2, AURKA, ZBED5, WDR45B, DCK, RPL37, RPLP2, FDPS, MRPL4, LARP4B, RPL7A, CCDC167, MLST8, PSMC4, MTHFS, CERS6, HIGD1A, RCC1L, PRKDC, METTL26, TXNDC12, RAN, HNRNPU, FAM91A1, ATP5IF1, HSPA4, RPS6, RTL8C, HNRNPF, CBY1, PEBP1, TMEM222, UBE2G2, CD151, EIF4A3, RNF121, RNF185, RANGAP1, NPDC1, PDIA6, HSPH1, PRELID3B, OTUD5, TCP1, CNOT3, HM13, PSMC1, SYNGR1, CGGBP1, G3BP2, RHOT2, RTF2, CBX5, BRK1, NISCH, RPL36, SUMO1, RNF10, GADD45GIP1, COPS9, BLOC1S2, PITPNA, OLA1, SRPRB, TEAD1, NABP2, CEP55, MTF2, TIMM10B, YKT6, THUMPD3, MTMR4, AGPAT5, BEX2, RCN1, ASAH1, LEPROTL1, PDK2, UQCRH, VAC14, SNX11, INCENP, H1-4, HNRNPL, TRIM14, RBX1, EDEM2, FBL, IPO9, SPART, CTBP2, CSDE1, ISOC2, TM9SF3, EMC7, ATP5MG, PPP1CC, URM1, IKBKG, SRRM2, RELA, APP, PSMD3, ZNF706, KXD1, LAMTOR2, MRPL27, ZNF354B, MKNK2, PRELID1, CDH24, ERCC4, STK25, ALS2, NOP2, HMGA1, C1orf174, DEPDC1B, ADH5, LACTB2, TOMM5, GNPNAT1, GPN2, KPNA6, PFKFB3, HNRNPH3, DCUN1D5, PPIL1, DDOST, GGT7, PAK4, SRP68, SYPL1, TATDN2, MRPL13, PCSK6, ATRAID, FBRS, HNRNPA2B1, PDHB, ZMYM1, YPEL3, TCTA, COLGALT1, SLC35B4, PRMT1, RAD21, SLC39A9, KMT2E, IVNS1ABP, MCM3, YWHAG, DUSP3, CNOT6, MTIF2, SLC2A1, TCF12, CD276, IARS1, TOMM6, ATG4B, SLC18B1, UBE2M, RBM17, ATP5PO, BAG2, PRDX2, MRPS18A, FJX1, IPO7, UBE2G1, DBI, PRPF6, GINS1, AUP1, PEMT, MKKS, NAP1L4, AMZ2, OGG1, AHCYL1, RB1CC1, CKLF, PCSK1N, SNRPB, CREG1, PCYOX1, MCM7, CFL1, IST1, TOPBP1, MEF2D, RAB7A, YTHDF3, NAGA, LMAN2, RPS18, ARL10, RPL26, MRPL14, LRPAP1, PHF20, SFXN1, S100A11, TNPO1, RAP2B, RAB1B, GRWD1, RPF2, CEP78, ZNF79, GNG7, DNM2, MIF, ARHGEF18, PDCD6, FBXO22, WDR83OS, AP1G1, TELO2, AHCY, B4GALT3, PSMB2, PLEKHM2, CXADR, JTB, H2AC11, PRPF19, RAB14, DEK, BCKDK, POLR1A, NDUFAF4, USP38, MLEC, PICALM, SERINC3, POLD2, CRTAP, MESD, KIAA2013, CD320, PARK7, RBM34, PRR14, TMEM41A, NAA38, ZNF511, SF3B6, ZNF75D, TRAP1, FKBP5, ARL6IP1, NDUFS6, GLG1, ALYREF, NUP133, RPL35, TMED10, ECI2, PIM3, GNL1, LARGE2, EIF6, RAF1, STMP1, MRM1, LDAF1, TIA1, TNPO3, MTFP1, PGAP6, ANXA6, GCFC2, TRAPPC2L, ANXA11, BNIP3, DNAJC7, NDUFA8, EPHA2, TUSC3, OXSR1, RCOR1, SNRPG, LDHA, SKA2, PRKCSH, RMND5B, PFN1, DDX21, PPP1R8, RUNDC1, CNOT11, DDX39A, AMFR, SHMT2, ATP1B3, HNRNPA1, ATP6V1B2, USO1, SOAT1, DCUN1D4, MRPL49, LRRC8A, SCML1, RBM38, RPL35A, RPL29, MRPL11, IVD, ANAPC1, MRPS2, TMX1, FBXL6, LCMT1, SUMO2, KNSTRN, PARP2, FHL1, PTBP1, SMIM11, IDH3G, MRPL38, SCAMP3, BZW2, CCT3, PIP5K1A, GATA2, TBCA, IARS2, TPD52L2, SNU13, OST4, PTRHD1, ZNF746, VAT1, JAGN1, CDC123, SUV39H2, TXN, TMEM33, ARMC10, TIMMDC1, TUT1, MBNL1, BCS1L, TOR1A, PDS5B, MPZL1, NUMA1, GIGYF2, TRAM1, SLC6A6, MYBL2, CHCHD2, NBPF1, CMC2, NDUFB5, EIF3L, DDX5, CCT8, NACC2, DYNLL1, GUF1, ARHGAP8, SRSF2, SNRNP40, FASTKD4, AP3M1, HLA-C, KPNB1, RPL4, SEL1L, RFC2, VIM, HMGN1, LSM10, MSANTD3, MALSU1, TUBB4A, PSMD11, TMEM161A, MYL12A, MZT2B, CLCN6, CCDC43, MYDGF, ARCN1, CKB, PROCR, LTA4H, TMBIM6, OGFR, PRDX6, CCNC, GHITM, ARHGAP17, DBF4, TAF1D, TRMU, AIG1, ANAPC5, CUL4A, ATPAF1, DPY30, CLUH, TMEM39B, SURF4, VDAC2, DHX37, RAB5B, EXOSC4, PLEKHJ1, FEM1B, HELLS, SLC20A1, MMS22L, YARS2, EMC8, SYNCRIP, SLC35A2, HDHD3, ZNF414, LY6E, AXIN1, BET1, PPT1, G6PC3, HDAC2, LITAF, ERAL1, TRUB1, SLC71A2, ELAC2, NBN, ZC3H7B, MFGE8, YTHDC2, RACK1, REEP4, MUL1, ERP44, SZRD1, PEX19, RRM2, USP36, TMX2, TRABD, DNAJA3, GABARAP, PIK3R4, BMI1, AGRN, POLR3D, TCF19, ARL3, SNRPF, POLR1C, L3HYPDH, LARP6, MCCC2, TAF9, ELOC, SNRNP70, PSME2, TMF1, TMEM97, PSMA3, UBXN1, UQCRC1, FEN1, B4GALNT1, SACK1D, MORF4L1, GDPD1, RTCB, KARS1, AIFM1, ACOT8, NUP188, HABP4, CHAF1B, MRPS21, MCFD2, IQGAP3, LAMP1, NDUFA13, NFIC, SPG21, TIMM17A, POLR3K, ZNF678, KLHL12, UCHL1, TPX2, KANSL2, GINS4, U2AF1, PDIA3, BLCAP, ACTG1, HYCC1, UBA1, ENTPD4, AASDHPPT, PFAS, GPS1, C9orf78, RNF8, NUP54, SAE1, ZNF512, COA1, MRPL12, GGPS1, TARS3, PPIH, RPS4X, ARF5, GMPPA, ATP6V1F, TRMT112, WDR6, PPP6R3, SLC36A4, WDR77, MBD3, MED29, RPS2, XRCC2, RPL14, CCDC59, UTP4, TPI1, RWDD1, OXA1L, SNRPD1, RAB11B, MED8, TCTN2, KIF20A, SNRPD3, SCAF4, FMR1, NUDT21, XBP1, SPAG7, SLC5A6, MRS2, SLC25A32, RPL36AL, DHCR7, ZKSCAN1, COPB1, TMEM65, SLX9, PSMA7, HRAS, RADX, CTPS1, PLBD2, RNF167, FBXO17, ZNF213, PMVK, ARL8B, PSMD7, CTBP1, VOPP1, SLC25A23, MAP2K7, ERH, PFKL, PEX14, PI4K2A, TMED3, HIF1AN, ATG3, MTSS2, EIF5, PSMB6, RNPEP, TUFM, ST13, EEF1B2, OS9, YY1, CFAP298, SGSM2, HELZ, SNX17, EMP2, TUBA1B, APEX1, SLC26A6, SSRP1, LSM12, ATG12, POLR3A, STX5, TAF4, ZFAND5, ARIH2, RPS24, SLC25A46, SELENOS, H2AX, ILF3, AFTPH, KRTCAP2, YWHAQ, ITFG2, SLC2A6, POLR2H, MRPL10, TRIM37, H2AZ1, SLC25A26, DXO, PHF5A, RNF26, CDC25A, KIF23, SLC61A1, GLMP, ATP6V1C1, CCT5, HCCS, GCLC, KBTBD6, SELENOO, COX5A, ILF2, SEH1L, RCE1, MFSD1, ZNF358, ARID5A, IPO8, WTAP, PSPC1, ZNF207, VBP1, DYNC1LI2, CTNND1, PRPF39, TXNL1, PHGDH, CCT7, FNDC10, AZIN1, STAG2, LPCAT3, RAD54L, EI24, LHFPL6, PAGR1, PTP4A1, POMGNT1, ADSL, HSBP1, TUBA1A, TMEM63A, PCGF2, MCM6, TATDN3, RPS11, KAT8, TMEM106C, NDUFA3, EIF2B4, MID2, TOMM7, BAIAP2, TICRR, SEMA4F, CTSA, UBA52, HCFC1R1, GSTP1, SLC25A17, ACTR8, ACTB, SCAMP2, UBQLN1, CNP, ACAT1, MATR3, MRPL16, RTRAF, GEMIN2, DMWD, NPTX1, EIF4A1, DDB1, COQ4, ISCA2, PDRG1, ATP5MK, NAE1, MED1, DNTTIP2, TIMCC, MIEN1, OPN3, MCRS1, ZNF142, MSH2, NOA1, DRAM2, RIF1, RCL1, FLYWCH2, WIPI2, POLR1G, COX15, THEM4, ENTREP3, NIPA2, USP39, DPM3, ZC3H14, E2F1, MED10, DCAF6, SH3GL1, PRUNE1, POLR2K, ACTR10, PIGN, MAGT1, GLOD4, CENPO, COA7
